Paper: PMC6531449
Gene lists read by software from the paper's tables and supplementary files (Rummagene). Names were converted to human gene symbols, whatever the organism studied; row order is not kept.

Column: 41598_2019_44195_MOESM1_ESM.docx-2-Gene
Caption: we searched the lncSNP database and identified three lncRNAs near four SNP regions (Table **1**)  Dataset 1
Genes (11): EZH2, MTTP, SREBF1, KDM1A, FAS, APOB, HMGCR, ABCA1, GAPDH, MYLIP, PCSK9
